Paper: PMC12648929
Gene lists read by software from the paper's tables and supplementary files (Rummagene). Names were converted to human gene symbols, whatever the organism studied; row order is not kept.

Column: 12917_2025_5143_MOESM6_ESM.docx-0-Gene
Genes (62): CDH15 CDT1 FAM221A VPS9D1 CPNE7 SPG7 SLC9B1 SPATA2L ZFPM1 APRT JPH3 ZNF699 ACSF3 MALSU1 CHMP1A MANBA DBNDD1 DPEP1 CCDC126 ZNF469 PIEZO1 KLHDC4 MVD PABPN1L DEF8 SLC9B2 CDK10 CYBA TRA2A FANCA NUP42 SNAI3 HYCC1 SLC39A8 RPL13 STK31 GALNS CBFA2T3 RNF166 BANK1 OR7D2 CISD2 SPIRE2 NFKB1 IL17C TUBB3 NPY DRC4 GPNMB CTU2 KLHL7 BANP TCF25 ZNF276 IGF2BP3 ZC3H18 CA5A OR1M1 ZNF317 SLC7A5 MC1R ANKRD11

Column: 12917_2025_5143_MOESM7_ESM.docx-0-Gene
Genes (44): NCAPD3 CPNE7 MVD GALNS DBNDD1 APRT ZNF276 OPCML TCF25 TUBB3 MC1R IGSF9B CDT1 IL17C THYN1 SPATA19 NTM SPIRE2 FANCA CTU2 CBFA2T3 DEF8 SPATA2L ANKRD11 PABPN1L RNF166 ZFPM1 DRC4 DPEP1 VPS9D1 ZNF469 RPL13 ZC3H18 ACSF3 PIEZO1 SPG7 VPS26B JAM3 ACAD8 CDK10 SNAI3 CDH15 CHMP1A CYBA
